Source: Rummagene, which extracts columns of genes from supplementary tables. Genes are given as human symbols even where the study used another organism, and not in the table's order.

Genes (11): CD44 ICAM1 IL18 IL6 LRG1 PECAM1 SNAI1 SNAI2 TAGLN TIE1 VCAM1
Column: ACR2-7-e70110-s002.docx-0-Gene

Paper: PMC12516014
